Paper: PMC11256717
Source: Rummagene, which extracts columns of genes from supplementary tables. Genes are given as human symbols even where the study used another organism, and not in the table's order.

Column: main.nxml-Table_1-Markers
Genes (12): MSH6, SALL4, CD8A, AFP, TP53, CD274, MLH1, GPC3, MSH2, KDR, ERBB2, PMS2
